Paper: PMC10801198
Gene lists read by software from the paper's tables and supplementary files (Rummagene). Names were converted to human gene symbols, whatever the organism studied; row order is not kept.

Column: mmc1.docx-0-Kinase
Genes (7): CSNK2A1 CHKA PRKG1 EGFR PRKDC PRRT2 ATM
